Paper: PMC9852084
Source: Rummagene, which extracts columns of genes from supplementary tables. Genes are given as human symbols even where the study used another organism, and not in the table's order.

Column: v1.xml-Table_2-CatK
Genes (14): ERFE ICOS COL6A3 WNT6 COL1A2 LAMA4 ITIH2 FMOD SPATA20 COL5A3 GDF9 COL6A1 C1R ITIH3

Column: v1.xml-Table_2-MMP1
Genes (24): HSPA8 F10 GPC1 LAMB1 LYG1 LTBP1 PLG COL1A2 FGFR4 C1orf54 DST CYRIB GDI2 HSP90AB1 NIT2 ACAN CD274 ADNP DOCK2 COL8A1 IL17B ADAM23 APOLD1 CHADL

Column: v1.xml-Table_2-MMP8
Genes (12): SERPINB6 RBP3 REN UNC13D FBN2 PDCD6IP SERPINB13 SEMA6D TUBB4B QSOX1 SLC12A1 WNT10A

Column: v1.xml-Table_2-MMP9
Genes (22): GALNT1 CYRIB ALDOC ADAMTSL4 ODAD4 APOLD1 LYG1 PLG PIP CD274 AHNAK APOB NCAM1 SELP LAMA1 HSP90AB1 CHADL COL1A2 NIT2 ACAN IL17B PDCD6IP

Column: v1.xml-Table_2-Unnamed_4
Genes (6): WNT10A FBN2 SERPINB13 SLC12A1 SEMA3F SFTPD

Column: v1.xml-Table_2-Unnamed_5
Genes (23): A2M LOX CFI CALML5 A1BG ARSG AFM ADAM28 ACTR10 RETN CHADL ADM2 CES4A CYRIB CD274 LAMA1 SST CFAP43 COL28A1 CD200R1 ACTN4 CAT COL4A3

Column: v1.xml-Table_2-Unnamed_6
Genes (19): GALNT1 EPHB4 HSP90AB1 DST FIBIN GDI2 EMILIN2 GARS1 F9 FAP LAMA2 FGFR4 FRAS1 DOCK2 FERMT3 DNAJC3 GSDMD HSP90AA1 DEFA1

Column: v1.xml-Table_2-Unnamed_7
Genes (18): LRRTM2 IL4R PSMD7 KERA QSOX1 PZP LAMC3 PON3 HUWE1 PLA2G3 LIPH NIT2 ODAD4 LYG1 MVP LRIG3 MAPT IL17B

Column: v1.xml-Table_2-Unnamed_8
Genes (14): UNC13D SDCBP ROCK1 WNT10A SEMA3F RELN VWF SERPINB13 SPINT1 SLC12A1 SEMA6B SORL1 SERPINC1 TSPEAR

Column: v1.xml-Table_3-CatK
Genes (11): COL1A2 LAMA4 ICOS COL6A3 GDF9 DHRS7C C1R FMOD WNT6 GLG1 COL6A1

Column: v1.xml-Table_3-MMP1
Genes (40): F10 VWF CHADL HAUS3 SERPINB13 NIT2 PLG DOCK2 C1orf54 PIGR ADNP DNAH5 LAMB1 FBN2 AHNAK ADAM23 DST COL16A1 HSPA8 LTBP1 COL19A1 LYG1 COL8A1 ACAN CD274 GDI2 GPC1 PDCD6IP IL17B QSOX1 FRAS1 FLNA APOLD1 F5 FGFR4 WNT10A COL1A2 RBP3 REN CYRIB

Column: v1.xml-Table_3-MMP8
Genes (14): SLC12A1 LAMA1 UNC13D TUBB4B HSP90AB1 HDLBP LAMA2 RAB11A HYOU1 SEMA6D THBS4 SERPINB6 SERPINC1 LTBP3

Column: v1.xml-Table_3-MMP9
Genes (28): ACAN COL1A2 LYG1 NIT2 ACE ARSA C1QA AHNAK CHADL SST APOB APOC3 ALDOC SFTPD CYRIB CAP1 APOE APOLD1 SERPINB13 ODAD4 PLG AOC1 GALNT1 ADAMTSL4 CD274 CFHR2 AFP COL3A1

Column: v1.xml-Table_3-Unnamed_4
Genes (13): IL17B HSP90AB1 GPC1 HYOU1 FGFR4 EFEMP1 ENTPD5 HAUS3 FAN1 COL4A2 FBN2 F2 DEFB106A

Column: v1.xml-Table_3-Unnamed_5
Genes (14): QSOX1 PDCD6IP LAMA1 SLC12A1 SEMA6A LPA PIP NCAM1 KLKB1 LRRC7 PRTN3 WNT10A LILRA3 LAMB1

Column: v1.xml-Table_3-Unnamed_6
Genes (42): FNDC1 COL28A1 DNAJC3 CKB BRPF3 A2M FNDC5 CYRIB COL5A1 DOCK2 A1BG FGF2 COL4A3 ACTN4 CPB2 CFI ADAM28 CALML5 CAT COL1A2 AFM DST ARHGAP9 CD47 CD274 CD200R1 HSPA8 CHADL CFAP43 LAMA1 CHI3L1 CORIN ARSG CPAMD8 ADM2 CCT8 FRAS1 CES4A F9 ACTR10 FBN3 FREM2

Column: v1.xml-Table_3-Unnamed_7
Genes (38): GALNT1 FAP FIBIN MNDA MSR1 EMILIN2 GDI2 RETN MERTK QSOX1 SEMA7A EPHB4 DEFA1 LAMA2 IL17B SEMA6B JHY MUC5B FGFR4 LOX IL4R PLG NPHP3 HUWE1 RELN KERA LAMC3 GSDMD GARS1 LYG1 PSMD7 OLFML2A FERMT3 HSP90AB1 LRIG3 PLA2G3 HSP90AA1 LIPH

Column: v1.xml-Table_3-Unnamed_8
Genes (22): SETX UNC13D MAPT SEMA3F SERPINB13 SLC12A1 SDCBP ODAD4 SERPINC1 PZP QSOX2 PON3 VWF SORL1 ROCK1 TSPEAR NIT2 MVP SST SPINT1 TGFB1 WNT10A
